Paper: PMC9478530 (part 2 of 2)
Gene lists read by software from the paper's tables and supplementary files (Rummagene). Names were converted to human gene symbols, whatever the organism studied; row order is not kept.

Column: can-22-0198_supplementary_table_s9_suppst9.xlsx-4777_3913_cnv-Unnamed_8
Caption: Click here for additional data file
Genes (309): CEP170B, CDC45, AMN, PCNX1, RIMS2, RAB3GAP2, AP5B1, TP53I11, ROBO2, RBFOX2, KALRN, EMSY, C1QTNF4, UBA6, IFI44, MTPAP, EPHA10, CAMKK1, NOVA1, KMT5C, ZMAT4, C21orf58, CELSR2, CDH6, RAC1, VAV3, NPHP1, MUC12, MAN1A2, KLHL11, ANK2, CERT1, PHF21B, IRX4, CTNNA3, SCRN1, GRHL3, TANK, FERMT1, SACK1B, SLC4A4, XPO4, TLE6, CAMTA1, KLC3, COL25A1, NCF1, MEIOSIN, MLLT3, MXD3, DST, BCAR1, RBMS1, NCKAP5, NFYB, PLD3, PJA2, NPFFR2, ADAMDEC1, GPC5, CAMK2D, DPP4, ADAMTSL3, UBE3C, VTCN1, CYSLTR2, ERBB4, DNAH8, TMEM201, RTTN, SYNE1, INHBB, ADAD2, ZNF653, ABCE1, TBX2, FMN1, EYS, PDXDC1, KDM4B, HDAC7, NOMO2, UNC79, SEL1L2, DACH1, KCNMA1, PDS5A, RCN3, GAS2, LPA, MAU2, TSNARE1, OR10W1, CBFA2T3, CDC14A, ZFPM1, SOX5, CTNNBL1, TTC29, TTYH1, MINK1, KDM6B, ADGRB3, CHADL, MYCBPAP, KMO, CCDC7, SI, ING5, PELI3, IARS1, CACNA2D3, ERLIN1, PLD4, ECPAS, SH2B1, KDM2B, SPEG, NXN, ITGA4, PROM2, DTX1, LRRC7, SLC10A7, CAMK2B, MCF2L, SHH, SP140, EPHA8, FBXO9, ADAM11, EMCN, DNAJC10, PTPN9, SCIN, PEX16, QKI, HEATR5B, PYROXD1, NETO1, EPHA6, SCN2A, PER1, BCAN, TMPRSS15, OR4K1, RXRA, GIPR, PPP1R13B, SLC4A7, SELENON, MPRIP, ALKBH8, USH2A, CDH12, PID1, FRAS1, LUM, LLGL2, PIGK, HOMER3, AEBP2, MINDY3, NPIPA1, EVPLL, RHOBTB1, BICC1, TTBK1, CLBA1, KIF1C, MIB2, SORL1, BICRA, ZNF469, WDR7, FAT4, MET, GRIK2, MSI1, SIK1, ADGRB2, GSE1, RGL1, NAA60, RNF123, MEIS2, MAP2, ARHGEF12, TTC3, ABCA12, PDIA4, CCDC33, IQSEC1, FLG2, MUC5B, SNED1, PXN, FIBCD1, STIM2, TLE5, ATG4C, RPS6KA4, SERINC2, SPHKAP, TMPRSS9, CCDC88A, STRC, WASF1, ITGA8, SUGP1, RABGAP1L, TEK, RIMBP2, GLIS1, OR2T3, KCNH8, LIPG, GLB1L2, NCKAP5L, HELB, PRKAG2, PAPPA2, AXL, SLC44A2, MMP12, PPFIA4, ADGB, NPIPA5, CNTN6, NAV3, TTN, CNOT12, MLLT1, CASZ1, TMEM95, UNKL, CARD11, RSRC1, ANK3, ERBB2, TEC, DOK7, DEK, STXBP5L, OR6F1, FKBP11, SCN9A, OR5B17, LSAMP, CAMSAP2, AQP5, ANO9, DPF1, WDR19, ZBTB7B, ENPP1, ADAM7, PDZRN4, ASB2, LMF1, LRP1B, LANCL1, PTPRS, AGAP1, PSTPIP1, HMCN1, FOCAD, ATP8B4, CCT3, PRDM16, USO1, TRPM2, PTPRD, AFF4, SLC26A11, SERPINE2, TRPS1, SUSD2, MNX1, IMPG1, COL6A5, RASGRF2, CTSW, OR51A7, CTLA4, CNTN1, ENPP2, AFAP1, LRP1, ROBO1, ELAVL3, C6orf132, NFAM1, ANXA3, GRIN2A, PHLDB2, FHIT, TRIM44, GFRAL, PIK3C2G, CCDC80, FCRL3, ACSM6, CARD14, GAPVD1, PAX7, SIRT1, SART1, KIAA1958

Column: can-22-0198_supplementary_table_s9_suppst9.xlsx-4551_4331_cnv-Unnamed_8
Caption: Click here for additional data file
Genes (88): COMTD1, LTBP1, ATP11A, PTPRC, KCNH6, NYAP2, TRIM17, NAV3, FOXP2, EFCAB6, LCN9, DENND1B, KCNK4, TM9SF4, ABCG2, CD163L1, GOLGA6L1, BCAR1, OTOF, MASP2, FRAS1, TOP6BL, MS4A4A, RPGRIP1, LMNTD1, PPP2R2B, NIPBL, AP1G2, SELENOO, UGT2B28, SZT2, NPAS1, GADL1, BMP8B, RASA4B, DAZL, DNAH14, MUC16, DLEC1, PPIE, DLG2, DVL3, ABCA6, RIN3, SLC36A1, CKAP5, AHDC1, MOK, POU4F2, PDXDC1, MESP1, NELFA, SRMS, SLC38A11, TSPAN32, SH2D5, HECW1, ENPP2, AP5Z1, ENC1, MAPK8IP1, LMF1, CDC42BPG, ALPK1, LONRF2, ARRB1, SNAPC2, CES3, DMAC2L, CDH6, SHMT2, ARID1B, ATRNL1, KATNAL2, PLB1, TRIP10, FSIP2, MTPAP, ADAP1, AFTPH, PLLP, OBSCN, NELL2, DNA2, PDE2A, ACAD8, MACF1, GLDC

Column: can-22-0198_supplementary_table_s9_suppst9.xlsx-4552_4331_cnv-Unnamed_8
Caption: Click here for additional data file
Genes (1053): MYO5B, DNAH5, ARHGEF38, PRKAR2B, REPS1, TKT, MCM5, TEK, RANBP3L, STK32B, NMRAL1, LANCL1, TMEM156, ECPAS, CPNE8, KTN1, MCU, KYAT3, NLRP3, SGCZ, HYDIN, SLAMF6, KRTAP19-8, ABI3BP, GARNL3, THSD7A, DZIP3, ANK3, LHFPL3, CEP112, GAS2L3, TFDP2, PLCE1, VRK1, ZNF335, TCF12, EFCAB11, EXOSC10, SOS2, MGP, UBA6, FKBP15, GUCY2C, DNTT, RPAP2, COMTD1, CLEC18C, HERC1, HSD11B1, BBOX1, ZNF444, ITGA2, MAP3K7CL, MRPS27, LPCAT2, GPD2, C2CD5, NBEAL1, MIPOL1, KCNIP4, VAV3, MTMR2, CIP2A, KIF26B, TMEFF2, BMPER, VPS54, PDCL2, CBLB, PTPRZ1, PIKFYVE, TEX2, OPA1, SH2D5, UGGT2, MACC1, NT5DC1, MMRN1, INO80C, CNOT6L, SCN7A, MS4A14, TRDN, RASGRF2, ZEB1, GNPTAB, SBNO1, EMCN, CHN1, STARD13, PATJ, PARD3B, NEO1, COX10, MET, FLG2, HTR3B, CASP4, FSIP2, STK4, ZNF300, TANC2, ZNF248, DOK6, SPRED1, PLA2R1, MYO3A, FRMD5, NAALADL2, GRIP1, QKI, AOX1, CCDC50, NME8, CES3, ATP2C1, GADL1, ZBBX, BRCA1, MPV17L, HAVCR2, SERINC2, ADGB, PDE1A, FSHB, SEC61A1, LRTM3, EYS, ZNF728, FBN1, ZNF717, THADA, ANXA10, DCST2, RASGRP1, HELQ, PCCB, IMPG2, SCLT1, PTPRU, SLCO4C1, DIS3L2, ADAM20, DOCK8, INSL4, NOL4, RNLS, FRYL, ZNF98, RELN, MOXD1, ABCC2, KCNIP1, SOBP, DCC, TOPAZ1, LMBR1, CDK15, RPS6KC1, SLC22A2, PRDM9, CTNNA2, TBC1D32, WDR76, CORO1C, DOCK6, RAD51B, EXOC6, PDE1C, TRPC4, DYM, GPM6A, ITPR2, CDKAL1, ERICH3, TAS2R40, ATP13A5, ADAMTS18, KIZ, GDAP2, ZMYM4, NOVA1, ZNF532, USO1, TDRD7, NEB, L3MBTL3, TBC1D5, SLC4A10, CACNB2, DSE, PGGT1B, PBX1, TASP1, STX7, COL5A3, OAS2, MACROD2, PPP2R2B, SLC38A11, MLLT10, FKBP6, GRM1, CCDC88A, PTER, FCHO2, ABCG2, TBX15, SNRPB, TNFAIP8, CNTN5, CDK6, BAZ2B, GMPS, ALKBH8, CNTNAP4, DMXL2, RGS7, NCKAP5, CADM1, HELZ, WDR7, SVOP, NETO1, APP, LYST, CASP10, GPAM, ITSN2, PRTG, GOPC, TTBK1, MMP16, IL20, SLC25A21, RIMS1, GRM8, EML4, KIAA0586, ACADM, MAN1A2, LTBP1, IL16, KDM5A, PSIP1, PCDH15, LAMA4, MAP4K5, ZCWPW2, PPP4R4, UBR3, PGR, ANKMY1, PXDNL, KIAA1549L, PDLIM5, SLC30A9, DNAH17, AK4, ATG5, MRPL42, BBS9, CEP152, NPNT, EPHA6, TIGD1, TGFBR2, PHACTR1, PARD3, CCDC83, GBE1, KIAA0825, MUC12, CELSR3, EHF, KDM3A, SLC25A13, ZNF286A, RBFOX2, ERBB4, ZPBP, CACNA1A, TRIM47, APPBP2, MAPK8IP1, ZDHHC17, TTC39C, SAMD9, EXOC4, USP24, OR6C6, CYYR1, EPHA4, TRAPPC3L, MITF, C8A, LRRC8B, SND1, MSH4, PHC3, MTTP, WFDC9, INVS, FAM91A1, STAC, LRP1B, PIP5K1B, NDNF, GPBP1L1, PPFIA2, USP18, ITFG1, AASS, UNC13C, RIPOR2, DNAH8, PHLDB2, RAPH1, FRMD4B, COP1, SRD5A2, NTNG1, ACTR2, SLC13A1, ALMS1, SLC22A14, RIPK2, FAM107B, MYH15, PLPP3, WDR70, SAMD4A, COL13A1, GPR158, DMWD, ITGB6, SHISA5, INPP4B, MINK1, FAM184B, GYPE, ROBO2, CCDC178, ZNF407, CDH17, NPR3, TPTE2, LAMA3, DYNC1I1, PARP8, GRM5, BBX, PCNX2, ERC2, ATAD2B, ALDH1A2, ANO5, FMN2, IP6K3, RHOBTB1, CCDC102B, DPYD, DOCK3, USP34, DCT, NCKAP1, MRPL1, ATXN7, PRKACB, DEPTOR, CCDC138, MYO1B, ARHGAP25, TRIP11, EPB41, OR2A14, MED30, SLC28A3, NOX4, A1CF, GIMAP4, DNAH14, CYP2C8, IGSF9, SLC14A1, C2CD3, UTRN, CDH1, NCOA7, PTPRO, NBAS, PSD3, OR8J1, XPO4, CENPC, ATRNL1, ASAP1, KRABD5, PLD5, SLC38A1, SI, PAPPA, PDHX, OR9K2, NRXN1, ESR1, VTCN1, TRAPPC3, VEPH1, RTKN2, SLC26A3, SLITRK6, SEC63, GRM7, NSMAF, USP25, CCDC73, CWF19L2, RXFP2, TOX, TSC22D2, GSTA2, SWT1, TGFBR1, MYO3B, VPS13C, AMPH, LGR5, PDE3B, SLC35F4, AKR1D1, RPN2, DTNA, ADGRL3, MAN2A1, RAB29, AGO4, NFIB, METTL25, KLHL1, REV1, CTNNA3, CYLC2, TACR3, ARB2A, RAD50, FHIP2A, KATNAL2, HECW1, CRISP1, CCDC172, PPP1R12C, NXPH2, ADGRA2, CYP2C9, TARP, SMARCD2, OR4K5, TMEM117, DGKH, SLC12A4, SLC9A9, GOLGB1, IDE, COL25A1, KANSL1L, LARGE2, MLXIPL, ZNF28, SNTB1, CDH18, NOL10, AGBL1, GRIN2A, RALGPS2, NFIA, COMMD10, HHIP, TRDMT1, NBN, CAMSAP2, ATP2B4, GRHL2, KCNH7, RAPGEF5, DNAH6, TAFA2, CADPS, CCDC186, FGGY, CCDC154, DOC2B, CR1, YLPM1, PKHD1, KLRC1, OR4Q3, MYPN, PDZRN3, PAN3, SLC16A7, DNAJC10, COLEC10, CORIN, ADGRL4, ETS1, ARHGAP42, AMTN, SLC44A5, RHBDD1, HNMT, SCN9A, PTPN2, DNAI4, NLN, WDPCP, SVOPL, ALPK1, SYNE2, MLLT3, RARS2, TENM4, CLIP4, NDUFAF5, RB1CC1, SHC4, FAM171B, EHBP1, FMNL2, DENND5B, IQCK, SLC17A4, SCAF8, URI1, AMBP, HAO1, UNC79, FGF1, TOM1L1, PIAS2, DRD4, PPP2R3A, MAP3K5, RNF111, SPHKAP, DMGDH, COBLL1, TP63, ASCC3, DTWD2, CDC42SE2, CDH3, ETNK1, AGFG1, VWA8, KDM4C, CRYBG3, NRXN3, LTN1, ANKRD28, CUBN, MAP4K4, TET2, GNB4, UBR4, KCNN2, EML5, ELAPOR2, ERGIC1, MYO7B, CCDC60, TET3, TRAP1, ADCY8, DEPDC5, COL24A1, PPP1R12A, TYR, AGBL4, CNTNAP2, GRIA2, ARHGAP21, FLVCR2, SRGAP1, MYO16, MKLN1, STXBP5, PRRT4, RFPL3, GPC5, FMO2, SPINK9, DNAJC24, TMEM270, PTAR1, PTPRD, ERGIC2, KCNH1, TMEM54, FOXP2, CNTRL, SLC4A7, MIOS, STAT4, TCF4, HDAC9, GUCY1A1, BRIP1, FIG4, DGKB, KDR, RELCH, WDR17, ABCA12, SLC35F1, MPDZ, RGS13, PLA2G4A, CHIA, NFKB1, OR6C4, DSTYK, PDZRN4, FREM2, CDC42BPA, ABTB3, GAREM1, SPAG9, NR3C2, SLCO5A1, ZFYVE9, COL6A5, WDR19, NBEA, GABRB2, TTC8, SMARCAD1, GCM1, SPINK5, MCF2L2, HMGN1, ADGRE1, NTRK2, ROCK2, FTO, UBASH3B, FBLN5, PROM2, ARMC3, NF1, PARN, PRIM2, PTK2, LMOD3, OR2T35, GLRA3, SPOCK1, BRINP1, LAMA2, DACT3, ANHX, PPP3CA, CHTF8, CYP4B1, FAM135A, KCNMA1, FIRRM, FSHR, ADAMDEC1, POGZ, PRSS12, RALGPS1, HRG, ALG5, BICC1, FNDC3B, ADAMTS6, FPGS, UNC80, MRE11, HCN1, GPR139, ABCC1, ZNF626, ROBO3, PCDH17, TRIM24, REM2, SEMA6A, CORO2B, CNTNAP5, GAPT, TAMM41, RGL1, TTC28, CASQ2, SRGAP2, ZNF195, DCBLD2, FRAS1, DNM1L, SIPA1L1, MEGF10, NBPF1, SLCO6A1, CPD, ZNF804A, ACE, USP31, AKAP8, ICA1, CACNA2D3, XKR6, PTPRC, FANCM, MCHR2, SORCS3, ZNF589, HS3ST4, NRDC, XPR1, RALGAPA2, ABCD3, DCD, SORCS1, HIBADH, FGF14, SLC2A13, ATF2, IL21, TTC17, MAGI3, COL14A1, GC, C4BPA, METAP1, MECOM, TAFA1, PLCL2, ABCB1, FAT3, PDGFD, RGS22, CDHR4, RFX7, TMEM232, HMX2, ZFR, ETNK2, RTTN, FAT4, SS18, ACTBL2, IFT80, COL20A1, EDEM3, ELAVL2, PIK3C3, RIMKLB, OTUD7A, ANAPC10, PIK3CD, ROR1, LPA, SEL1L3, CPS1, WDR49, TTN, WDR36, SGCD, USP32, LRP2, GALC, TNIK, FMN1, SIM1, NIPAL2, COL11A1, MAGI2, PEAK1, ADGRG6, OR4A47, ROBO1, CDH13, ZNF451, FAM149A, SRCIN1, SUCLG2, EIF2AK3, ZBTB7C, GRXCR1, CFTR, ALG6, KCNAB1, HYAL4, PREX2, RAD54B, EPB41L3, LRRC69, ZNF277, GRID1, PCSK5, FBXL2, FGF10, ITPRID1, LPP, SLC9A4, MAGI1, KLHL20, PALLD, DMBT1, SCN10A, MYCBP2, GJB7, CARMIL1, RNF150, DDX10, HHAT, MED13L, VPS13B, DYNC2H1, POFUT3, KCND2, ENTPD7, DENND2C, NIPBL, ACACA, ACSM4, ELP3, CDK5RAP2, EDRF1, FREM1, ENPP3, PAX3, ABCC4, LRRIQ3, CES5A, MAP9, NALCN, OR2T29, PGM1, SF3B1, DOCK9, ADAMTS12, MYO5C, STRBP, SOS1, STXBP4, FHIP1A, FN1, ZNF521, SLC4A4, TRIM33, DSC2, CSMD3, VCAN, LRBA, ANKRD12, SSBP2, ASPH, TCF7L1, SLC26A7, EEA1, DSCAM, MARCO, ARK2N, ALDH18A1, KLHL14, TPK1, ST6GAL2, LINGO2, ANTXR2, SLIT3, VLDLR, ODAD2, PPARG, FTCDNL1, ALK, PLS1, USP15, GABRG2, ABCA5, SDCCAG8, UQCRB, ANO6, XRN1, NR2C2, CNTN1, LRGUK, DRAM1, SGPP2, CCR8, SCN1A, AFF4, CEP95, BMPR1B, ELAVL4, DNAH3, USP40, LAMB4, SATB1, ABCB11, CPED1, GAD2, SLC47A2, CCDC93, VAX2, GALK2, ITGA8, ECT2L, MUC5B, HPSE2, EDEM2, CPNE4, MINDY3, PRKAG1, RAP2A, ADGRV1, DGKI, ITGA9, MCOLN2, CADM2, PPIAL4E, SEMA3D, KCNT2, C8orf34, OXNAD1, TMPRSS7, AK5, TLK2, COG6, OR1C1, BMP10, ATG4C, ST8SIA4, DDOST, ELP1, PCDH7, SMCHD1, FAM3C, TEX101, UQCC2, ARFGEF1, ZNF43, ZZEF1, KHDRBS2, TRPM3, PLCZ1, SLC9B1, MYCL, CLDN16, IFNB1, AKAP9, SLC24A2, ANO4, GBP6, BTBD7, STXBP6, SCEL, SMOC1, KDM5B, ADGRA3, TIAM1, EYA1, DNAAF10, GNAQ, VIRMA, CDH8, PLSCR5, OR6C2, SBK1, TINAG, TG, MYO5A, NUP98, AQR, PARVA, SYNE1, CXCR1, LRRC7, NEDD1, FOXP1, PTPRB, SEMA3E, SLC10A7, ARHGAP24, EPHB1, FOCAD, PCLO, ADH1C, BLTP1, ANTXR1, CCNY, CDH12, CTNNAL1, ZNF676, ZYG11B, ADAMTS5, DPP10, LIPI, CCDC158, ACAP2, NAV3, EXPH5, ATL2, EPS15, OSBPL11, ARAP2, MTRF1, PTPRG, COL19A1, CASP12, CALCR, CEP85L, SUGCT, PACRG, PCNX1, UGT2B17, OTOGL, ARRB1, PKIA, GRM3, MGAM, CNGB3, MUC16, TLR4, DCHS2, SHISA6, USH2A, RPS13, GFPT1, HHLA1, MORC1, DDX60, APC, ZNF99, RALYL, SNX29, FHIT, HYCC1, MBD5, KCNH8, ANKRD36, SEC24D, CHD6, COL1A2, CNBD1, ANKS1B, NOTCH2, OSBPL8, PRUNE2, NELL1, TPH2

Column: can-22-0198_supplementary_table_s8_suppst8.xlsx-C1047_4565_vs_parental-Unnamed_3
Caption: Click here for additional data file
Genes (57): DMKN, PRIM2, ESRRA, PDE4DIP, FCGBP, AIFM1, SPATA31A6, RMC1, OR2T33, FRG2C, MAGEC1, ODF1, AOC1, CDC27, SAMD9L, ITGA10, KIR2DL1, CHRNA10, ANKRD36C, ZNF860, AEBP1, NT5C1B, MUC7, MUC3A, CYREN, KCNJ12, SELPLG, PKD1L1, VCF2, AVPI1, SULT1C3, MAP3K21, LAMC1, SLC13A1, NT5C1B-RDH14, ZNF717, NBPF1, KIR2DS4, MC3R, VPS41, MUC2, FRG1, GXYLT1, PHLDB3, KRT1, TMPRSS15, LRRC7, MUC6, HLA-DQA1, CTBP2, NPIPB5, TTN, ADAMTS5, ZNF813, MUC4, DSPP, NBPF10

Column: can-22-0198_supplementary_table_s8_suppst8.xlsx-C1047_4565_vs_parental-Unnamed_21
Caption: Click here for additional data file
Genes (55): ZNF717, VPS41, MUC4, NPIPB5, LAMC1, CHRNA10, AEBP1, PRIM2, MAGEC1, ZNF860, ANKRD36C, NT5C1B, MC3R, TTN, SAMD9L, ITGA10, KCNJ12, RMC1, DSPP, AVPI1, CDC27, VCF2, HLA-DQA1, CYREN, AIFM1, KIR2DS4, MUC6, SPATA31A6, ODF1, KRT1, FRG1, TMPRSS15, KIR2DL1, NBPF1, PKD1L1, SELPLG, ESRRA, SULT1C3, MUC3A, LRRC7, MUC2, GXYLT1, ZNF813, MAP3K21, OR2T33, PDE4DIP, DMKN, ADAMTS5, FRG2C, PHLDB3, MUC7, NT5C1B-RDH14, AOC1, CTBP2, SLC13A1

Column: can-22-0198_supplementary_table_s8_suppst8.xlsx-C1047_4563_vs_parental-Unnamed_3
Caption: Click here for additional data file
Genes (46): GFM2, PPP2R2B, FRS3, FCGBP, SENP3, SNAP47, ODF1, VCF2, HCAR3, SULT1C3, SAMD9L, ASPM, MAP3K21, TTN, NPSR1, HNRNPCL1, MIA2, KCNJ12, AIFM1, ZNF598, DMKN, JMJD4, SPATA31A6, LEFTY1, ADAMTS5, RFPL4AL1, NT5C1B, RIOK2, TREML2, PPFIA3, R3HCC1L, CEP170, POU6F2, CYREN, OR11H12, AOC1, MAGEC1, MUC3A, AVPI1, NPIPB5, NT5C1B-RDH14, AEBP1, ITGA10, LRRC7, FRG2C, IGSF3

Column: can-22-0198_supplementary_table_s8_suppst8.xlsx-C1047_4563_vs_parental-Unnamed_21
Caption: Click here for additional data file
Genes (45): AIFM1, ODF1, FRS3, GFM2, FRG2C, ZNF598, PPP2R2B, RFPL4AL1, AEBP1, SENP3, NPIPB5, VCF2, SAMD9L, KCNJ12, MAGEC1, AVPI1, HNRNPCL1, NT5C1B-RDH14, ITGA10, SNAP47, POU6F2, NPSR1, TTN, ASPM, SULT1C3, CYREN, MUC3A, LRRC7, RIOK2, OR11H12, LEFTY1, JMJD4, TREML2, AOC1, IGSF3, NT5C1B, MAP3K21, CEP170, PPFIA3, HCAR3, DMKN, SPATA31A6, ADAMTS5, MIA2, R3HCC1L

Column: can-22-0198_supplementary_table_s8_suppst8.xlsx-Common_C1047_4563_4565-Unnamed_3; can-22-0198_supplementary_table_s8_suppst8.xlsx-Common_combined-Supplementary_table_S8_List_of_mutations_in_trametinib_palbociclib_refractory_clones
Caption: Click here for additional data file
Genes (21): AVPI1, SPATA31A6, DMKN, AOC1, ITGA10, FRG2C, AIFM1, NPIPB5, MAP3K21, CYREN, NT5C1B-RDH14, MAGEC1, AEBP1, VCF2, ADAMTS5, NT5C1B, KCNJ12, FCGBP, SAMD9L, LRRC7, MUC3A

Column: can-22-0198_supplementary_table_s8_suppst8.xlsx-C0997_4552_vs_parental-Unnamed_3
Caption: Click here for additional data file
Genes (26): HLA-DRB5, PDE4DIP, TAS2R31, ERICH6B, ZNF860, COG3, KHNYN, GGT1, KMT2C, DMKN, VARS1, PPP2R1A, KCNJ12, MUC12, FNDC1, TYW1B, RETNLB, RHPN2, GOLGA6L2, NBPF10, MUC6, KRTAP4-7, MUC4, ZNF587, IFNAR2, OR1D5

Column: can-22-0198_supplementary_table_s8_suppst8.xlsx-C0997_4552_vs_parental-Unnamed_21
Caption: Click here for additional data file
Genes (25): VARS1, KCNJ12, PDE4DIP, COG3, TAS2R31, ZNF860, OR1D5, KMT2C, KRTAP4-7, DMKN, ZNF587, FNDC1, ERICH6B, TUBB8B, MUC4, RETNLB, MUC12, MUC6, GOLGA6L2, IFNAR2, HLA-DRB5, RHPN2, KHNYN, PPP2R1A, GGT1

Column: can-22-0198_supplementary_table_s8_suppst8.xlsx-C0997_4551_vs_parental-Unnamed_3; can-22-0198_supplementary_table_s8_suppst8.xlsx-C0997_4551_vs_parental-Unnamed_21
Caption: Click here for additional data file
Genes (18): KRTAP4-8, ZNF587, PDE4DIP, KIR2DL4, CDC42EP1, NOMO1, DSPP, KHNYN, ROBO2, PLBD1, ZNF717, POM121, CDC27, TRIM22, PRDM6, RBM23, FRYL, AXDND1

Column: can-22-0198_supplementary_table_s8_suppst8.xlsx-C1012_4777_vs_parental-Unnamed_3
Caption: Click here for additional data file
Genes (37): HTR3C, NCOR1, GXYLT1, OR6K3, KRTAP4-8, MUC17, SYT15, CTBP2, CDHR3, CNN2, CFAP46, PSG1, PLA2G4A, FANCD2, PIK3R1, POU6F2, SLC6A17, OR2T3, PABPC3, MUC2, RIOK1, SLC35E2B, ZNF716, POLDIP2, MUC3A, ZAR1, RP1L1, CYP2A7, KRTAP4-1, HRNR, HNRNPCL1, NDUFB6, CHAF1A, ZNF66, MUC6, ANKRD36C, ZNF717

Column: can-22-0198_supplementary_table_s8_suppst8.xlsx-C1012_4777_vs_parental-Unnamed_21
Caption: Click here for additional data file
Genes (36): PABPC3, ZNF716, NCOR1, ZAR1, SYT15, CNN2, CHAF1A, RP1L1, PLA2G4A, GXYLT1, PSG1, CDHR3, OR6K3, POLDIP2, MUC3A, ZNF66, CTBP2, KRTAP4-8, RIOK1, CFAP46, ZNF717, MUC2, ANKRD36C, PIK3R1, POU6F2, HNRNPCL1, FANCD2, NDUFB6, SLC6A17, CYP2A7, OR2T3, HTR3C, MUC6, HRNR, MUC17, KRTAP4-1

Column: can-22-0198_supplementary_table_s8_suppst8.xlsx-C1012_4476_vs_parental-Unnamed_3
Caption: Click here for additional data file
Genes (36): HERC1, EN2, DEFB127, FRG2C, KCNJ12, PDCD6IP, POLDIP2, NCOR1, ZNF716, OR52E4, POU6F2, SSX2IP, RFPL4A, HNRNPCL1, RASA4, NACAD, OR2T7, RBMX, HTR3C, MUC6, GXYLT1, NBPF6, PABPC1, CDHR3, PSG1, EP400, ZNF717, CES1, OR2T33, KRTAP4-8, OR2T27, NDUFB6, MUC17, SLC9B1, KMT2C, ZNF417

Column: can-22-0198_supplementary_table_s8_suppst8.xlsx-C1012_4476_vs_parental-Unnamed_21
Caption: Click here for additional data file
Genes (37): MUC6, PABPC1, NBPF6, RFPL4A, RASA4, KMT2C, CES1, ZNF717, OR2T27, NDUFB6, POLDIP2, FRG2C, ZNF716, OR2T7, MEIOSIN, CDHR3, RBMX, HNRNPCL1, ZNF417, POU6F2, MUC17, GXYLT1, DEFB127, SSX2IP, HERC1, PSG1, HTR3C, NACAD, NCOR1, EP400, PDCD6IP, SLC9B1, KCNJ12, OR2T33, KRTAP4-8, OR52E4, EN2

Column: can-22-0198_supplementary_table_s8_suppst8.xlsx-Common_C1012_4476_4777-Unnamed_3; can-22-0198_supplementary_table_s8_suppst8.xlsx-Common_combined-Unnamed_2
Caption: Click here for additional data file
Genes (13): GXYLT1, HNRNPCL1, POU6F2, MUC17, PSG1, HTR3C, NDUFB6, ZNF716, NCOR1, POLDIP2, ZNF717, CDHR3, KRTAP4-8

Column: can-22-0198_supplementary_table_s8_suppst8.xlsx-B1008_4570_vs_parental-Unnamed_3
Caption: Click here for additional data file
Genes (49): KIR2DL3, MOK, KAZN, EXOC3L4, TLR3, TMPRSS7, GPATCH3, HLA-DPB1, AAAS, PDE4DIP, KCNJ12, ZNF717, CCDC150, POTEE, IGSF3, BAALC, TMEM70, HTT, HYDIN, MUC4, ZAR1L, MUC6, AHNAK2, GXYLT1, SELPLG, HNRNPCL1, CCDC61, OXA1L, ACOT2, NAV2, FER1L5, VCF2, MUC2, ANKS1A, ZMYM5, SLC4A3, GUCY1B1, RPSA2, TMEM121, NCOR2, OR2T33, RGSL1, YY1, ESYT3, CDC27, WDR87, GPR32, SULT1A2, POTEG

Column: can-22-0198_supplementary_table_s8_suppst8.xlsx-B1008_4570_vs_parental-Unnamed_21
Caption: Click here for additional data file
Genes (49): ESYT3, NAV2, ZNF717, POTEE, MOK, AHNAK2, SELPLG, NCOR2, MUC4, EXOC3L4, BAALC, PDE4DIP, KCNJ12, GPATCH3, CCDC61, YY1, ZAR1L, RGSL1, ZMYM5, TMEM121, TLR3, MUC6, FER1L5, ANKS1A, OXA1L, IGSF3, HLA-DPB1, GPR32, KIR2DL3, HNRNPCL1, SLC4A3, ACOT2, VCF2, GXYLT1, WDR87, AAAS, CCDC150, TMPRSS7, MUC2, HTT, HYDIN, KAZN, POTEM, TMEM70, SULT1A2, OR2T33, NPIPB2, CDC27, GUCY1B1

Column: can-22-0198_supplementary_table_s8_suppst8.xlsx-B1008_4569_vs_parental-Unnamed_3
Caption: Click here for additional data file
Genes (54): DMKN, IGFN1, MOK, MUC6, DSPP, SHANK1, DDX27, UBXN11, ADAMTS8, SMC5, TEKTIP1, NES, CELSR1, CCKBR, SLC6A17, ZNF717, POTEE, PITPNM2, SELPLG, CEACAM5, ACSF3, KRT1, SPATA31F1, HRC, RGPD4, MUC2, HTT, PRAMEF1, RPSA2, CFAP74, TBC1D3G, HNRNPCL1, OR2T7, GPR32, YY1, KCNJ12, CLCNKB, TESPA1, OTOP1, OR4L1, KIR2DL3, MUC22, RFPL3, NFYC, GOLGA6L2, SDR39U1, HLA-DPB1, FBXO25, ESX1, TMEM121, KIR2DL4, PABPC3, EXOC3L4, PCDHA4

Column: can-22-0198_supplementary_table_s8_suppst8.xlsx-B1008_4569_vs_parental-Unnamed_21
Caption: Click here for additional data file
Genes (52): MOK, CFAP74, KCNJ12, CEACAM5, CCKBR, DSPP, FBXO25, SHANK1, SMC5, EXOC3L4, SDR39U1, GPR32, TMEM121, MUC6, ESX1, NFYC, TEKTIP1, ACSF3, YY1, KIR2DL3, HLA-DPB1, KIR2DL4, OR4L1, DMKN, RGPD4, DDX27, POTEE, IGFN1, OTOP1, CLCNKB, CELSR1, ZNF717, TESPA1, PITPNM2, SLC6A17, SPATA31F1, MUC2, KRT1, UBXN11, MUC22, PRAMEF1, PCDHA4, GOLGA6L2, SELPLG, HRC, OR2T7, HNRNPCL1, HTT, RFPL3, PABPC3, ADAMTS8, NES

Column: can-22-0198_supplementary_table_s8_suppst8.xlsx-Common_B1008_4569_4570-Unnamed_3; can-22-0198_supplementary_table_s8_suppst8.xlsx-Common_combined-Unnamed_3
Caption: Click here for additional data file
Genes (14): MUC6, RPSA2, SELPLG, GPR32, HTT, YY1, POTEE, EXOC3L4, KCNJ12, TMEM121, HNRNPCL1, HLA-DPB1, MOK, MUC2
